Gene lists read by software from the paper's tables and supplementary files (Rummagene). Names were converted to human gene symbols, whatever the organism studied; row order is not kept.

Genes (11): CYB5A, B4GALT6, SYN3, METTL9, SNAP29, ANKRD33B, PI4KA, ADAMTS16, ZBTB40, SGCZ, DSCAM
Column: 125_2025_6395_MOESM2_ESM.xlsx-ESM_Table_2-Unnamed_10

Paper: PMC12069158
